Paper: PMC5023935
Gene lists read by software from the paper's tables and supplementary files (Rummagene). Names were converted to human gene symbols, whatever the organism studied; row order is not kept.

Column: MGG3-4-504.nxml--WES_diagnosis
Genes (9): ASAH1, ATM, CACNA1A, COL6A1, DDHD2, ITPR1, KMT2A, LIMS2, SYNJ2
